Paper: PMC9935918 (part 2 of 2)
Source: Rummagene, which extracts columns of genes from supplementary tables. Genes are given as human symbols even where the study used another organism, and not in the table's order.

Column: 41467_2023_36553_MOESM4_ESM.xlsx-D5_-_SPECS-T_T_Gene_names
Caption: to generate 293T cells carrying a TECPR2 frame shift mutation that mimicked the HSAN9-associated L440Rfs***1**  Supplementary Dataset 1-8
Genes (303): ABHD14A, ACE, ACTG1, ADAM10, ADAM17, ADAM22, ADAM9, ADAMTS1, ADAMTS8, ADGRG6, AGRN, ALCAM, APLP1, APLP2, APOB, APOE, APP, ATF6B, ATP6AP1, ATRN, B3GAT3, B3GNT2, B3GNT5, B4GALNT4, B4GALT1, B4GALT3, B4GALT4, B4GAT1, BMP1, BMP2, BMP6, BTD, C1R, CACHD1, CADM4, CANT1, CCN2, CCT2, CD276, CD44, CDH2, CDHR1, CDON, CFI, CHRD, CHST11, CHST12, CHST14, CILP2, CLIC1, CLN5, CLSTN1, CLSTN2, CLSTN3, CLU, CNTN1, CNTN4, COCH, COL12A1, COL14A1, COL18A1, COL21A1, COL4A1, COL4A2, COL6A1, COL6A2, COLGALT1, CPD, CPE, CR2, CRIM1, CRLF1, CSF1, CTSB, CTSD, CXCL16, DAG1, DDR1, DKK3, DSG2, ECM1, EFEMP1, EFNB2, EMILIN2, EMILIN3, ENPP2, EPCAM, EPHA6, EPHA7, EPHB4, ERBB4, ERFE, ERVMER34-1, EXT1, EXTL2, F13A1, FAM3C, FAP, FASN, FBLN1, FBLN5, FBN1, FBN2, FGFBP3, FGFR1, FGFR3, FLNA, FLT1, FN1, FRAS1, FREM2, FSTL1, FSTL4, FUCA1, FUCA2, GALNT10, GALNT5, GALNT6, GANAB, GAS1, GBA1, GCNT1, GDF11, GGH, GINM1, GLA, GLCE, GLG1, GM2A, GNPTG, GOLM1, GPC1, GPLD1, GRN, HEXB, HLA-C, HS6ST1, HS6ST2, HSP90B1, HSPA13, HYOU1, ICAM5, IGF2, IGF2R, IGFBP2, IGFBP5, IGFBP7, IGFBPL1, IL1RAP, ISM2, JAG1, JAM3, KPNB1, L1CAM, LAMA1, LAMA2, LAMA3, LAMA4, LAMA5, LAMB1, LAMB2, LAMC1, LAMC2, LDHA, LDHB, LGALS3BP, LGI2, LMAN2, LOXL2, LPL, LRP11, LRP2, LRP4, LSR, LTBP1, LTBP3, LTBP4, LUM, MAN1A1, MAN2A1, MAN2A2, MANBA, MATN2, MBTPS1, MCAM, MEGF8, MELTF, MET, MFAP2, MGAT1, MGAT4B, MGAT5, MMP11, MMP2, MOXD1, MRC2, NAGLU, NBL1, NCR3LG1, NELL1, NELL2, NEO1, NID1, NID2, NOTCH1, NOTCH2, NOTCH3, NPNT, NPTX1, NPTX2, NPTXR, NRCAM, NRP1, NRP2, NUCB1, OAF, OLFM1, OLFML2A, OSMR, P3H1, P4HA2, PAM, PAPLN, PCDH20, PCDH7, PCDH9, PCOLCE2, PCSK5, PCSK6, PDGFC, PDGFD, PKM, PLAT, PLD3, PLOD1, PLOD2, PLOD3, PLVAP, PLXDC2, PLXNB2, PPIA, PPIC, PRCP, PROS1, PRSS23, PSAP, PTK7, PTPRD, PTPRF, PTPRJ, PTPRK, PTPRS, PTX3, PVR, PXDN, PYGL, QPCT, QSOX1, QSOX2, RNASET2, RTN4R, SDF4, SELENOP, SEMA4B, SEMA6A, SEMA6D, SEMA7A, SERPINE2, SERPINF1, SERPING1, SERPINI1, SEZ6L2, SFRP1, SLC39A10, SLC3A2, SLIT2, SMOC1, SPARC, SSC5D, ST3GAL1, ST3GAL6, STC2, SUSD5, SVEP1, TECPR2, TFPI, TFRC, TGFB1, THBS2, TIMP1, TLL1, TLN1, TMEM132A, TNC, TNFRSF21, TOR1B, TPP1, TPST1, TUBB8, TWSG1, VASN, VWA1, WIF1

Column: 41467_2023_36553_MOESM4_ESM.xlsx-D6_-_Lyso-IP-T_T_Gene_names
Caption: to generate 293T cells carrying a TECPR2 frame shift mutation that mimicked the HSAN9-associated L440Rfs***1**  Supplementary Dataset 1-8
Genes (544): AARS1, ABCA3, ABCB1, ABCB6, ABCE1, ABHD17B, ACAT2, ACBD3, ACLY, ACP2, ACTN1, ACTR3, ADAMTS1, ADNP, AGA, AGTRAP, AHCY, ALDOA, ALDOC, ANOS1, ANXA1, ANXA11, ANXA5, AP1G1, AP1M1, AP2M1, AP3B1, AP3D1, AP3M1, APEH, APLP2, APOB, APP, ARFRP1, ARHGDIA, ARL8A, ARL8B, ARPC2, ARPC3, ARSA, ARSB, ARSK, ASAH1, ASNS, ATIC, ATP13A2, ATP2C1, ATP6AP1, ATP6V0A1, ATP6V0A2, ATP6V0D1, ATP6V1A, ATP6V1B2, ATP6V1C1, ATP6V1D, ATP6V1E1, ATP6V1F, ATP6V1G1, ATP6V1H, ATRN, B3GALT6, B3GAT3, B4GAT1, BCAS2, BLMH, BLOC1S1, BORCS5, BORCS6, BPNT2, C1GALT1, CALCOCO2, CALU, CANT1, CAP1, CAPN2, CAPZA1, CAPZA2, CAV1, CC2D1A, CD109, CD151, CD320, CD63, CD81, CDC50A, CDKN2AIP, CFL1, CHMP1A, CHMP4B, CHMP5, CHST14, CHSY1, CKB, CLCN7, CLN3, CLN5, CNPY2, CNTN1, COLGALT1, COMMD9, COPB2, CORO1C, CPD, CPQ, CPVL, CREG1, CSNK1G3, CST3, CTBS, CTSA, CTSB, CTSC, CTSD, CTSH, CTSL, CTSV, CTSZ, CUX1, CXADR, DIPK2A, DNAJC13, DNAJC5, DNASE2, DRAM2, DSC1, DSC3, DSG1, ECE1, EDIL3, EEA1, EEF1A2, EEF2, EHD1, EHD4, EIF4ENIF1, EIF4H, ENO1, ENPEP, ENPP4, EPDR1, ERGIC2, ERGIC3, ERP44, EXTL2, F11R, FAM20B, FAM3C, FKBP4, FKRP, FLNA, FLNB, FLOT1, FLOT2, FTH1, FTL, FUCA1, FUCA2, FUT8, FYCO1, GAA, GABARAPL2, GALC, GALNS, GALNT1, GALNT16, GALNT2, GALNT3, GALNT6, GALNT7, GAPDH, GART, GBA1, GDAP2, GDI1, GDI2, GGH, GLA, GLB1, GLB1L2, GLCE, GLG1, GLMP, GM2A, GNB1, GNPTAB, GNS, GOLGA2, GOLGA3, GOLGA5, GOLGB1, GOLIM4, GOLM1, GOLM2, GOLPH3, GOLT1B, GORASP1, GORASP2, GOSR1, GOSR2, GOT1, GPI, GPNMB, GRN, GSTO1, GSTP1, GUSB, GXYLT1, H3C1, H3C15, HASPIN, HEXA, HEXB, HGS, HLA-A, HLA-C, HOMER1, HOMER2, HOXC9, HPRT1, HPSE, HS2ST1, HSPA4, IDS, IDUA, IFI30, IFITM2, IFITM3, IFNGR1, IGF2R, IMPDH1, IMPDH2, IRGQ, IST1, ITM2B, ITM2C, KDELR1, KDELR2, KIAA0319L, KIAA2013, KRI1, KXD1, LAMC1, LAMP1, LAMP2, LAMTOR1, LAMTOR2, LAMTOR3, LAMTOR4, LAMTOR5, LCP1, LDHA, LDHB, LGALS3BP, LGMN, LIPA, LMAN1, LMAN2, LMAN2L, LMBRD1, LNPEP, LRP1, LRPAP1, M6PR, MAN1A1, MAN1A2, MAN1B1, MAN2A1, MAN2B1, MAN2B2, MANBA, MANEA, MANF, MAZ, MBLAC2, MEAK7, MFF, MFGE8, MFSD8, MGAT1, MGAT2, MON1B, MPZL1, MTOR, MYCBP2, MYDGF, NAAA, NAGA, NAGLU, NAP1L1, NAP1L4, NAPA, NAPG, NCKAP1, NCSTN, NDFIP1, NDFIP2, NEO1, NEU1, NHLRC3, NID1, NISCH, NME1, NPC1, NPC2, NPEPPS, NPLOC4, NSF, NUCB1, NUTF2, OSBPL11, P2RX4, PCMT1, PCNA, PCYOX1, PDCD6, PDCD6IP, PEBP1, PEX11B, PFKP, PFN1, PGAP6, PGD, PGK1, PI4K2A, PIMREG, PIP4P1, PIP4P2, PKM, PLA2G15, PLBD2, PLD3, PLOD2, PLPP1, PLS3, PLSCR1, PNP, PPIA, PPM1L, PPP6C, PPT1, PRCP, PRDX1, PRDX2, PRDX4, PRDX6, PSAP, PSAT1, PSMA1, PSMA2, PSMA5, PSMA6, PSMB1, PSMB3, PSMB4, PSMB6, PTPRF, PTPRS, PTTG1IP, QPCTL, QSOX2, RAB2A, RAB2B, RAB3D, RAB7A, RAB9A, RAB9B, RABAC1, RABL3, RAD23B, RANBP1, RAP2B, RAP2C, RCN1, RER1, RHOB, RMC1, RNASET2, RNF13, RNF167, RPTOR, RRAGC, RRAS2, RRM1, RTRAF, SACM1L, SCARB1, SCARB2, SCFD1, SCPEP1, SDCBP, SDF4, SEC22A, SEC22B, SEC23A, SERINC1, SERPINB6, SERPINE2, SFT2D3, SGSH, SIAE, SLC11A2, SLC12A9, SLC15A4, SLC17A5, SLC18B1, SLC29A3, SLC2A1, SLC30A5, SLC30A6, SLC30A7, SLC35A1, SLC35A2, SLC35B2, SLC35E1, SLC35F6, SLC37A3, SLC38A1, SLC38A10, SLC38A12, SLC38A2, SLC38A9, SLC44A1, SLC49A4, SLC7A1, SLIT2, SMCR8, SMPD1, SMPDL3A, SMPDL3B, SNAP23, SNAP29, SNAPIN, SNRPC, SNRPE, SNX3, SOD1, SOD2, SPG21, SPHK2, SPINT2, SPNS1, SPPL2A, SPRYD7, SQSTM1, SRSF10, STAM, STARD3, STARD3NL, STIP1, STK11IP, STOM, STUB1, STX10, STX12, STX3, STX5, STX7, STX8, STXBP2, TAGLN2, TALDO1, TARS1, TFCP2, TFG, THOC3, TM7SF3, TM9SF1, TM9SF2, TM9SF3, TM9SF4, TMED1, TMED10, TMED2, TMED3, TMED4, TMED9, TMEM106B, TMEM115, TMEM165, TMEM192, TMEM230, TMEM59, TMEM87A, TMEM9, TMF1, TMX4, TNFRSF10B, TOLLIP, TOM1, TOM1L2, TOMM40, TPBG, TPD52, TPI1, TPM4, TPP1, TRIM27, TSG101, TSPAN3, TSPAN6, TTYH3, TWF1, TXN, TXNRD1, UBE2O, UHRF1, UST, UXS1, VAMP3, VAMP7, VAMP8, VCL, VDAC1, VNN1, VPS11, VPS16, VPS18, VPS26A, VPS28, VPS35, VPS37C, VPS39, VPS45, VTA1, VTI1B, WDR1, WDR41, WDR6, WDR82, WDR91, XXYLT1, YIPF3, YIPF4, YIPF5, YIPF6, YWHAB, YWHAE, YWHAQ, YWHAZ, ZDHHC13, ZDHHC17, ZDHHC21, ZFPL1, ZNF207

Column: 41467_2023_36553_MOESM4_ESM.xlsx-D7_-_TECPR2_HA-IP-T_Gene_names
Caption: to generate 293T cells carrying a TECPR2 frame shift mutation that mimicked the HSAN9-associated L440Rfs***1**  Supplementary Dataset 1-8
Genes (795): AASDHPPT, ABCD3, ABCF1, ABCF2, ACACA, ACADM, ACAT1, ACBD3, ACLY, ACOT7, ACOT9, ACP1, ACSL3, ACTBL2, ACTN1, ACTR1A, ADAR, ADSL, AFDN, AFG3L2, AGK, AGL, AHCY, AHCYL1, AHSA1, AIFM1, AIMP1, AIP, ALDH18A1, ALDH1B1, ALDH7A1, ALG1, ANP32A, ANP32B, ANP32E, ARGLU1, ARHGDIA, ARL1, ARPC3, ASCC3, ASXL2, ATAD1, ATAD3A, ATG16L1, ATG5, ATG7, ATP1A1, ATP2A2, ATP2C1, ATP5F1A, ATP5F1B, ATP5F1C, ATP5MK, ATP5PO, ATXN10, AUP1, AURKA, BAG2, BAG3, BCAS4, BLOC1S1, BLOC1S2, BLOC1S3, BLOC1S4, BLOC1S6, BRD4, BSG, BUB3, C1QBP, C1orf35, C9orf72, CACYBP, CAD, CALD1, CALU, CAND1, CANX, CAPRIN1, CAPZA1, CAPZA2, CAPZB, CARM1, CC2D1A, CCDC47, CCNB1, CCPG1, CCT2, CCT3, CCT4, CCT5, CCT6A, CCT7, CCT8, CDIPT, CDK4, CDK5, CDKN2A, CEPT1, CFL1, CIAO2B, CKAP4, CLPX, CLTC, CNN3, CNOT1, CNP, COASY, COG6, COPA, COPB1, COQ8A, COXFA4, CPNE1, CPNE3, CPOX, CPSF3, CRKL, CSDE1, CSE1L, CSK, CSNK2A2, CSRP2, CSTB, CTBP1, CTPS1, CTTN, CUL3, CUL5, CYFIP2, DARS1, DBN1, DCAF1, DCD, DCXR, DDB1, DDOST, DDX1, DDX17, DDX21, DDX41, DDX5, DDX6, DHCR7, DHX15, DHX30, DHX40, DHX9, DIP2B, DIS3, DLD, DNAJA1, DNAJA2, DNAJA3, DNAJB11, DNAJC10, DNAJC11, DNAJC7, DOCK7, DPM1, DPYSL2, DPYSL3, DSC1, DSG1, DSP, DTNBP1, DUT, DYNC1H1, DYNC1I2, DYNC1LI1, EEF1A2, EEF1B2, EEF1D, EEF1G, EEF2, EEF2K, EFTUD2, EIF2AK3, EIF2S1, EIF3A, EIF3B, EIF3F, EIF4A1, EIF4A3, EIF4G1, EIF6, ELAVL1, ELOB, ELOC, ELP1, EMD, ENO1, EPPK1, EPRS1, ERCC3, ERGIC1, ERLIN2, ERP44, ETFA, EWSR1, EXD2, FAF2, FAR1, FARSA, FARSB, FASN, FBL, FBXO22, FECH, FKBP5, FKBP8, FLNA, FLNB, FN3KRP, FUBP3, FUS, FXR1, G3BP2, GABARAP, GABARAPL1, GABARAPL2, GALK1, GANAB, GAPDH, GART, GCDH, GCN1, GFM1, GFPT1, GGH, GINS3, GINS4, GLDC, GMDS, GMPS, GNAI2, GNB1L, GPHN, GPX1, GRB2, GRWD1, GSPT1, GSR, GSTP1, GTF2H1, GTF2H4, GTF2I, H1-10, H1-2, H4C1, HACD3, HADHA, HAT1, HAX1, HDAC2, HECTD1, HM13, HNRNPA0, HNRNPA2B1, HNRNPA3, HNRNPAB, HNRNPF, HNRNPH1, HNRNPH2, HNRNPH3, HNRNPK, HNRNPL, HNRNPM, HNRNPU, HNRNPUL1, HP1BP3, HPRT1, HSD17B10, HSD17B12, HSDL2, HSP90AA1, HSP90AB1, HSP90B1, HSPA2, HSPA4, HSPA4L, HSPA5, HSPA8, HSPA9, HSPBP1, HSPD1, HSPH1, HUWE1, IARS1, IDH2, IDH3B, IGF2BP1, IGF2BP2, IGF2BP3, IGF2R, ILF2, ILF3, IMMT, IMPDH2, IPO5, IPO7, IQGAP1, IRAK1, IRS2, JUP, KARS1, KBTBD6, KCTD12, KEAP1, KHDRBS1, KHSRP, KIF1A, KIF2A, KIF5B, KPNA1, KPNA2, KPNA6, KPNB1, LAMB3, LANCL1, LANCL2, LARS1, LBR, LCP1, LDHA, LDHB, LGALS3BP, LLGL1, LMNB1, LRPPRC, LRRC47, LUC7L2, MAGED2, MAGOHB, MAGT1, MAP4, MAPK1, MAPK3, MAT2A, MAT2B, MATR3, MBOAT7, MCCC2, MCM3, MCM4, MCM5, MCM6, MCM7, MCMBP, MCU, MED4, MLEC, MLF2, MSH2, MSH6, MT-CO2, MTCH2, MTHFD1, MTHFD1L, MTPN, MYBBP1A, MYH9, MYL6, NAA10, NAMPT, NAP1L1, NAP1L4, NCBP1, NCLN, NDC80, NDUFA10, NFXL1, NME1, NONO, NOP58, NPEPPS, NPM1, NRDC, NSDHL, NSUN2, NT5DC2, NTPCR, NUCLEOLIN, NUDC, NUDT16L1, NUMA1, NUP133, NUP155, NUP160, NUP205, NUP210, NUP93, OAT, OCRL, OLA1, OPA1, OTUB1, P4HB, PABPC4, PAICS, PAK4, PALLD, PANK4, PARD3, PARK7, PCBD1, PCBP1, PCBP2, PCID2, PCM1, PCMT1, PCNA, PDCD2L, PDHA1, PDHB, PDHX, PDIA6, PDK3, PELO, PFAS, PFDN2, PFKL, PFKP, PFN2, PGAM5, PGLS, PGM3, PGRMC1, PHB1, PHGDH, PICALM, PKM, PKP1, PKP3, PLBD2, PLD3, PLK1, PLOD1, PLS3, PM20D2, POLD1, POLD3, POLDIP2, POLR2B, PPIA, PPM1B, PPM1G, PPP1CA, PPP2R1A, PPP2R2A, PPP6C, PPP6R1, PPP6R3, PRAF2, PRDX1, PRDX2, PRDX3, PRDX4, PRDX6, PRKDC, PRMT1, PRMT5, PRPF19, PRPF8, PRPSAP1, PRPSAP2, PSMA1, PSMA2, PSMA3, PSMA4, PSMA5, PSMA6, PSMA7, PSMB1, PSMB2, PSMB4, PSMB5, PSMB6, PSMB7, PSMC1, PSMC2, PSMC3, PSMC4, PSMC5, PSMC6, PSMD1, PSMD11, PSMD12, PSMD13, PSMD2, PSMD3, PSMD4, PSMD7, PSMD8, PSPC1, PTBP1, PTDSS2, PTPN1, PTPN11, QPCT, RAB18, RAB5C, RACK1, RAD50, RAI14, RAN, RANBP1, RANBP2, RANBP3, RARS1, RB1CC1, RBBP7, RBM14, RBM39, RBM8A, RBX1, RCC2, RCN1, RCN2, RDH13, RFC2, RFC3, RHOT1, RHOT2, RNGTT, RNH1, RP9, RPL10, RPL10A, RPL11, RPL12, RPL13, RPL14, RPL15, RPL18, RPL18A, RPL19, RPL21, RPL23, RPL23A, RPL24, RPL26, RPL27, RPL27A, RPL28, RPL29, RPL3, RPL31, RPL32, RPL34, RPL35, RPL35A, RPL38, RPL4, RPL5, RPL6, RPL7, RPL7A, RPL8, RPL9, RPLP2, RPN1, RPN2, RPS11, RPS12, RPS13, RPS14, RPS15, RPS15A, RPS16, RPS17, RPS18, RPS19, RPS2, RPS20, RPS21, RPS23, RPS24, RPS25, RPS27, RPS27L, RPS28, RPS3, RPS3A, RPS5, RPS6, RPS7, RPS8, RPS9, RPSA, RRM1, RTCB, RTRAF, RUVBL1, RUVBL2, S100A10, SAMHD1, SBF1, SCAMP3, SCO2, SCRIB, SDCBP, SDHA, SDHB, SEC13, SEC23A, SEC23B, SEC24B, SEC24C, SEC61B, SEH1L, SERBP1, SERPINB6, SERPINB9, SERPINH1, SF3B3, SFPQ, SFXN4, SGPL1, SHMT2, SKP1, SLC16A1, SLC1A5, SLC25A1, SLC25A11, SLC25A12, SLC25A13, SLC25A22, SLC25A3, SLC25A4, SLC25A5, SLC25A6, SLC35E1, SLC3A2, SLC7A5, SLFN11, SMAD3, SMC1A, SMC2, SMC3, SMC4, SMCR8, SNAPIN, SND1, SNRNP200, SNRNP70, SNRPA, SNRPD1, SNRPD3, SNRPF, SNX27, SNX9, SPAG5, SPART, SPECC1, SPTAN1, SPTBN1, SRM, SRP14, SRP9, SRPRB, SRRM2, SRSF1, SRSF3, SRSF6, SRSF7, SSB, SSR4, STAT3, STK26, STOML2, STRAP, STT3A, STUB1, SUCLA2, SUCLG1, SYNCRIP, SZT2, TAF15, TARDBP, TARS2, TBK1, TBKBP1, TCAF1, TCEA1, TCF25, TCOF1, TCP1, TECPR2, TECR, TFG, TFRC, TGM3, THEM6, TIMM21, TIMM44, TIMM50, TJP2, TK1, TKT, TLK2, TMCO1, TMED10, TMEM165, TMEM33, TMF1, TMPO, TMX3, TNRC6B, TOR1AIP2, TP53, TPP1, TRAF6, TRAP1, TRAPPC11, TRAPPC3, TRAPPC4, TRAPPC8, TRAPPC9, TRIM21, TRIM26, TRIM28, TRIM37, TRIP13, TRMT11, TRMT112, TSG101, TSLIG3A, TSLIG3B, TTK, TTLL12, TUBA1B, TUBB, TUBB2B, TUBB3, TUBB4A, TUBB4B, TUBB6, TUFM, TXN, TXNDC5, U2AF1, U2AF2, UBA1, UBAC2, UBE2L3, UBE2M, UBR5, UBXN1, UGDH, UGGT1, UMPS, UPP1, UQCRC2, UQCRQ, USP10, USP11, USP47, USP7, USP9X, VAPA, VAPB, VARS1, VCP, VDAC1, VDAC2, VDAC3, VIM, VPS16, VPS18, VPS33A, VPS35, VPS39, VPS41, VPS4A, WDR11, WDR26, WDR41, XPO1, XPOT, XRCC5, XRCC6, XRN2, XXYLT1, YBX1, YBX3, YIPF5, YPEL5, YTHDF2, YWHAB, YWHAE, YWHAG, YWHAH, YWHAQ, YWHAZ, ZNF207

Column: 41467_2023_36553_MOESM4_ESM.xlsx-D8_-_TECPR2_HA-IP_Prefiltered-T_T_Gene_names
Caption: to generate 293T cells carrying a TECPR2 frame shift mutation that mimicked the HSAN9-associated L440Rfs***1**  Supplementary Dataset 1-8
Genes (585): AASDHPPT, ABCD3, ACADM, ACAT1, ACBD3, ACLY, ACOT9, ACP1, ACSL3, ACTBL2, ACTN1, ADAR, ADSL, AFG3L2, AGK, AHCY, AHCYL1, AHSA1, AIFM1, AIP, ALDH18A1, ALDH1B1, ALDH7A1, ALG1, ANP32A, ANP32B, ANP32E, ARL1, ARPC3, ASCC3, ASXL2, ATAD1, ATAD3A, ATG16L1, ATG5, ATG7, ATP1A1, ATP2A2, ATP2C1, ATP5F1A, ATP5F1B, ATP5F1C, ATP5MK, ATP5PO, ATXN10, AUP1, AURKA, BAG2, BCAS4, BLOC1S1, BLOC1S2, BLOC1S3, BLOC1S4, BLOC1S6, BRD4, BSG, BUB3, C1QBP, C9orf72, CACYBP, CAD, CALD1, CAND1, CANX, CAPZA1, CAPZA2, CAPZB, CARM1, CC2D1A, CCDC47, CCNB1, CCPG1, CCT2, CCT3, CCT4, CCT5, CCT6A, CCT7, CCT8, CDIPT, CDK4, CDKN2A, CEPT1, CFL1, CKAP4, CLPX, CLTC, CNN3, CNOT1, CNP, COG6, COPA, COPB1, COQ8A, COXFA4, CPNE3, CPSF3, CRKL, CSDE1, CSE1L, CSNK2A2, CSRP2, CSTB, CTBP1, CTPS1, CTTN, CUL3, CUL5, CYFIP2, DARS1, DBN1, DCXR, DDB1, DDOST, DDX1, DDX5, DHCR7, DIP2B, DIS3, DLD, DNAJA1, DNAJA2, DNAJA3, DNAJB11, DNAJC11, DNAJC7, DOCK7, DPM1, DPYSL3, DTNBP1, DUT, DYNC1H1, DYNC1I2, DYNC1LI1, EEF1G, EEF2, EEF2K, EFTUD2, EIF2AK3, EIF2S1, EIF3A, EIF3B, EIF4A1, EIF4G1, EIF6, ELOB, ELOC, ELP1, EMD, EPPK1, EPRS1, ERCC3, ERGIC1, ERLIN2, ERP44, ETFA, FAF2, FARSA, FARSB, FASN, FBL, FECH, FKBP5, FKBP8, FLNA, FLNB, FN3KRP, FUBP3, FXR1, GABARAP, GABARAPL1, GABARAPL2, GALK1, GANAB, GAPDH, GART, GCDH, GFM1, GFPT1, GGH, GINS3, GINS4, GLDC, GMDS, GMPS, GNAI2, GNB1L, GPHN, GRB2, GSPT1, GSR, GTF2H1, GTF2H4, HACD3, HADHA, HAT1, HAX1, HDAC2, HECTD1, HM13, HNRNPF, HNRNPH2, HPRT1, HSD17B10, HSD17B12, HSDL2, HSP90AA1, HSP90AB1, HSPA2, HSPA4, HSPA4L, HSPA5, HSPA8, HSPA9, HSPBP1, HSPD1, HSPH1, HUWE1, IDH3B, IGF2R, IMMT, IMPDH2, IPO5, IPO7, IQGAP1, IRS2, KARS1, KCTD12, KEAP1, KHDRBS1, KHSRP, KIF2A, KIF5B, KPNA1, KPNA2, KPNA6, KPNB1, LAMB3, LANCL1, LANCL2, LARS1, LBR, LCP1, LDHA, LDHB, LLGL1, LMNB1, LRPPRC, LRRC47, MAGED2, MAGOHB, MAGT1, MAP4, MAPK1, MAPK3, MAT2A, MAT2B, MBOAT7, MCCC2, MCM3, MCM4, MCM5, MCM6, MCM7, MCMBP, MCU, MED4, MLEC, MSH2, MSH6, MTCH2, MTHFD1, MTHFD1L, MTPN, MYH9, MYL6, NAA10, NAMPT, NAP1L1, NAP1L4, NCLN, NDC80, NDUFA10, NME1, NONO, NOP58, NPEPPS, NPM1, NRDC, NSUN2, NT5DC2, NTPCR, NUDC, NUP133, NUP155, NUP205, NUP210, NUP93, OAT, OCRL, OLA1, OPA1, OTUB1, PAICS, PAK4, PALLD, PANK4, PARD3, PARK7, PCBP1, PCBP2, PCID2, PCM1, PCNA, PDCD2L, PDHA1, PDHB, PDIA6, PDK3, PELO, PFAS, PFDN2, PFKL, PFKP, PFN2, PGAM5, PGLS, PGM3, PGRMC1, PHB1, PHGDH, PKP3, PLD3, PLK1, PLS3, PM20D2, POLD1, POLD3, POLDIP2, POLR2B, PPIA, PPM1B, PPM1G, PPP1CA, PPP2R1A, PPP2R2A, PPP6C, PPP6R1, PPP6R3, PRAF2, PRDX1, PRDX2, PRDX3, PRDX4, PRDX6, PRKDC, PRMT1, PRMT5, PRPF8, PRPSAP2, PSMA1, PSMA2, PSMA3, PSMA4, PSMA5, PSMA6, PSMA7, PSMB1, PSMB2, PSMB4, PSMB5, PSMB6, PSMB7, PSMC1, PSMC2, PSMC3, PSMC4, PSMC5, PSMC6, PSMD1, PSMD13, PSMD2, PSMD3, PSMD4, PSMD7, PTBP1, PTDSS2, PTPN1, PTPN11, RAB18, RAB5C, RACK1, RAD50, RAI14, RANBP1, RANBP2, RANBP3, RARS1, RB1CC1, RBBP7, RBM14, RBM8A, RCC2, RCN1, RCN2, RDH13, RFC2, RFC3, RHOT2, RNGTT, RNH1, RPL12, RPL23, RPL35, RPL38, RPN1, RPN2, RPS15A, RPS17, RPS27, RPS27L, RPS28, RPS3, RRM1, RTCB, RTRAF, RUVBL1, RUVBL2, S100A10, SAMHD1, SBF1, SCAMP3, SCO2, SCRIB, SDCBP, SDHA, SDHB, SEC23A, SEC23B, SEC24B, SEC24C, SEC61B, SERBP1, SERPINB6, SERPINB9, SERPINH1, SF3B3, SFPQ, SFXN4, SGPL1, SHMT2, SKP1, SLC16A1, SLC1A5, SLC25A1, SLC25A11, SLC25A12, SLC25A13, SLC25A22, SLC25A3, SLC25A5, SLC25A6, SLC35E1, SLC3A2, SLC7A5, SLFN11, SMAD3, SMC1A, SMC2, SMC4, SMCR8, SNAPIN, SNRNP200, SNX27, SNX9, SPART, SPECC1, SPTAN1, SRM, SRP14, SRP9, SRPRB, SSR4, STAT3, STK26, STOML2, STRAP, STT3A, STUB1, SUCLA2, SUCLG1, SZT2, TARDBP, TARS2, TBK1, TBKBP1, TCAF1, TCEA1, TCF25, TCOF1, TCP1, TECPR2, TECR, THEM6, TIMM21, TIMM44, TIMM50, TJP2, TK1, TLK2, TMCO1, TMED10, TMEM165, TMEM33, TMF1, TMPO, TMX3, TOR1AIP2, TP53, TPP1, TRAF6, TRAP1, TRAPPC11, TRAPPC3, TRAPPC4, TRAPPC8, TRAPPC9, TRIM26, TRIM28, TRIP13, TRMT11, TRMT112, TTK, TUBA1B, TUBB, TUBB2B, TUBB3, TUBB4A, TUBB4B, TUBB6, TUFM, TXN, TXNDC5, U2AF1, UBA1, UBAC2, UBE2L3, UBE2M, UBR5, UBXN1, UGDH, UGGT1, UMPS, UPP1, UQCRC2, USP11, USP47, USP7, USP9X, VAPA, VARS1, VDAC1, VDAC2, VDAC3, VIM, VPS16, VPS18, VPS33A, VPS35, VPS39, VPS41, VPS4A, WDR26, WDR41, XPO1, XRCC5, XRCC6, YIPF5, YTHDF2, YWHAB, YWHAE, YWHAG, YWHAH, YWHAQ, YWHAZ
